Gene lists read by software from the paper's tables and supplementary files (Rummagene). Names were converted to human gene symbols, whatever the organism studied; row order is not kept.

Genes (29): ATP1A3, C9orf72, CHD8, CLN3, DISC1, DMD, DMPK, ERCC6, FMR1, FUS, FXN, HEXB, HTT, KCNT1, LRRK2, MAPT, MECP2, NPC1, PRKN, PSEN1, PSEN2, SCN1A, SHANK2, SMN1, SNCA, SPG11, TSC1, TSC2, UBE3A
Column: Table_1.docx-0-Gene
Caption: mutations, insertion-deletions and to edit repeat expansions in iPSC lines from healthy control subjects (**Supplementary Table 1**)  Click here for additional data file

Paper: PMC8525405
